Paper: PMC13743736
Source: Rummagene, which extracts columns of genes from supplementary tables. Genes are given as human symbols even where the study used another organism, and not in the table's order.

Column: 41431_2026_2230_MOESM2_ESM.xlsx-Table_S2-Unnamed_6
Genes (73): ARMCX4 TMEM62 PWWP2B TJP2 FKBP5 MTHFSD BLOC1S4 HSPA1A ZBTB22 ACER2 CD151 PELI3 RGPD8 RGPD5 CKAP4 KLHL25 LBH ACTL10 TCF7 DNAJC15 CTAGE8 TMOD1 OXER1 BTLA B4GAT1 IL21 IGFBP4 TRABD2A HSPB1 COL18A1 DOCK7 ACO1 SCRN1 BBS12 MAP3K9 ROMO1 ALMS1 F8A1 MAGEE1 UBTD1 RGPD6 DMTN ARMCX5 LMO7 TULP4 PSMG3 ARSA HYI HOOK1 ALDOC HSPA1B CTAGE9 TWSG1 ARL16 EID2 NMI GARIN5A CTAGE15 BAG3 CTAGE6 NMNAT1 ARHGEF35 CTAGE4 TCP11L1 UBE2E1 NAP1L2 CTSB SEC14L2 BDH2 ZNF257 GPR75 GMDS DNAJB5
